Paper: PMC2613535
Source: Rummagene, which extracts columns of genes from supplementary tables. Genes are given as human symbols even where the study used another organism, and not in the table's order.

Column: ppat.1000269.s002.xls-Sheet1-Supplemental_Table_1_Primary_sequence_name_and_fold-change_of_genes_differentially_regulated_during_HCV_infection
Caption: (Figure 2A). The primary sequence name and fold-change of these genes are shown in **Table S1**  Primary sequence name and fold-change of genes differentially regulated during HCV infection.(0.39 MB XLS)  Click here for additional data file
Genes (771): HOXB8, SYS1, METRNL, LRP8, MUC15, RGS3, AGXT2, SLC24A2, NEU1, TMED9, ABCC3, NEURL3, CGA, SERPINF2, MT1M, SPTLC3, USP32, FMNL3, HDAC5, SOCS2, KCMF1, MCM4, UAP1L1, TP53INP1, CDCA7, ZNF165, NR1D2, ARMCX1, VPS26C, HELQ, MAP2K6, CEMIP2, SLC6A14, SMG1, DGAT2, PIK3C2G, CPB2, DDIT4, SYCE1, ARHGAP45, ERF, CYB5A, GUCA1B, DSTN, IGSF1, ANGPTL3, EPPK1, JDP2, MT1X, RSRC2, ARHGEF2, HTRA3, WWC2, PTMS, MKI67, MYH2, PHLDA1, PTPN21, FUT1, RORA, RRAGC, MPP1, DNAJB5, TF, CARTPT, BBC3, ZNF554, NTN4, SALL4, TIPARP, HYI, BTN2A2, JMY, TESC, SEMA3B, TXNIP, PNRC1, TGIF1, CTSF, GAL, ENC1, PRR15L, PCK2, EGLN2, CD68, PPIL2, CEP55, CHKA, PTPN14, SAT2, APOC3, SLC25A41, PKIB, CCN1, DENND5A, NKX3-2, MOSPD1, GINS2, POGLUT3, MYCBP, STC2, ELF3, CA5A, HNF4A, RAD51AP1, E2F8, ITIH2, CCDC74B, MED18, OLFML3, CNN1, SLC26A3, CLIP4, F12, CARD9, PBK, TMEM267, MOGAT1, MT1E, DUSP1, TBL3, LAMA3, INPP5J, MICAL2, GADD45A, AMBP, NEDD9, ZNF177, USP43, CHST15, NAMPT, TMEM200A, MAFK, ZER1, TNFAIP3, FOSL2, MSANTD3, SNRNP25, CTH, PRNP, SLC25A25, DYRK1A, SHMT2, NR4A2, WSB2, VEZF1, CHIC2, MEF2B, PLXND1, CAMK2N2, LRRC49, SMIM29, ABCA5, DUSP8, MIDEAS, PSPC1, RAB17, STAG1, TFF2, ECE2, ATP6V1D, KRT86, ASIC1, GLRB, ADAMTS6, MT1H, DAGLA, ATOSA, GC, RBP2, FST, DLC1, LATS2, AGBL4, GATM, NKAIN2, RGPD5, EIF4EBP1, YPEL1, APOA1, PIM1, LGI2, EDN1, PALLD, CRELD1, ZNF791, S100A6, BEX2, SLC27A2, ANKRD22, THSD4, GPX2, CAPN2, ASB9, SLC31A2, KRTAP9-4, CXCL3, FUT5, MT2A, SSUH2, MRTFA, KLHL22, ARG1, HAO1, FOS, HFE, MRAS, HIVEP2, CAT, FOXO3, TM4SF4, CLDN1, GBGT1, MX1, IGFBP1, DAAM1, RIT1, DNAJB2, EGLN1, AMOTL2, EGR1, CEBPD, CX3CL1, RAB9A, ASAH1, RNF11, ROR1, TBX3, OXTR, KRT18, CFB, PLAAT3, SLC12A4, CXCL2, BEST1, ADRA2C, BIK, RHBDF2, FBLN1, SLK, CBFA2T2, IFI30, ZNF319, DTX3, RETREG1, AKR1D1, MTHFD2, H2AX, VASN, LEFTY1, ISG20, NDRG4, ARHGAP30, GAMT, STX3, HP, NOSTRIN, CEP95, JADE1, TIPE1, CD160, IDO2, RAB21, SLC9D1, TGIF2, RELB, YAF2, DAB2, ACE2, NR0B2, ANLN, DHRS2, GZMK, PAPSS2, GRPEL2, FIBCD1, BCL3, ZNF273, PLA1A, IL32, EIF1, OGT, TNFAIP2, ANXA1, PCBP4, GSN, ODAD4, MYH4, MTMR3, BACH1, TMEFF1, PNMA3, TM2D2, SMOX, HMOX1, HAMP, RAB27A, MCM6, PPP1R15A, A1BG, PLK2, ARL8B, WWC1, CREB3L4, KLF2, WDR17, GDF15, FUS, MYCN, LARP6, ALDH7A1, SPIRE1, DNAJC1, GLYCTK, HSD3B1, CCN2, AGXT, HOXB7, LY75, CD151, FBRS, TARS1, HRK, TP53BP2, G0S2, ALDH6A1, ISG15, S100P, TTC39A, G6PC2, LGALS8, OPTN, NSD2, KLF10, NUDT11, PROCA1, ZBTB38, ZNF618, SLC3A2, BMAL1, MCL1, SLCO1B3, CEBPB, VLDLR, KRT23, GNG8, TARDBP, FAM151A, NR4A3, CCL4, CD200, FAM135A, AMMECR1L, AARS1, RIOK3, CNST, DKKL1, UNG, LRCH4, NREP, PDLIM3, GABRB1, SLC38A3, SLC22A15, ST8SIA5, FTCD, FLCN, TRIM8, PKD2L1, ZFP36L1, NR3C1, USP54, ACHE, SQSTM1, SMTN, TACC2, BAG1, RCN1, NFKBIE, ALDH3B2, KLF11, FOXO1, H1-0, ZNF438, AFM, GNPAT, KLHL5, ASNS, PTP4A1, KLHL18, CSRNP1, AURKB, GADD45G, TBC1D9, RHBDF1, LNX2, GLRA1, FLRT3, FABP1, PEPD, PPP1R3B, ILDR1, CFI, NR4A1, CHAF1B, CCDC68, PXK, CXCL8, SMAD9, CACNA1D, ANXA3, MVD, OSTM1, RB1CC1, HPGD, DRD4, TOP2A, FGA, REEP6, EPHA2, GULP1, CCDC174, PDIK1L, SOD2, FTH1, WDSUB1, B2M, GADD45B, TRIB3, APOH, F7, RRM2, CXXC5, MAP3K10, CLIP1, NCF2, MLLT11, KLRC2, RPP25, TNFRSF14, MAGEB4, CNKSR3, AADAC, HS3ST3A1, PIMREG, UBD, PRADC1, CRIM1, ZNF114, SH3TC1, CREB5, AFP, BATF, CARD10, PAPLN, H4C14, SLC25A21, LONP1, KNG1, TAPT1, PHLDA2, SLC17A2, TSPAN8, CDC42SE1, SPP1, KDM3A, HERPUD2, SLC38A2, AREG, TCIM, BEX1, PTPN11, NPPB, PXMP2, CTTNBP2NL, HES1, SPAG5, ACSM2B, GBA3, CEP104, ITGAV, IER2, CARS1, MT1G, ENO3, ASB15, ATXN2L, EXD1, IL23A, FAM53C, ACSS2, HCFC2, SIN3B, CCL20, IGFALS, TMEM140, IRF2BP2, PCDH20, TNFSF14, MLLT3, TUFT1, PIP5K1C, MGST3, PAWR, DGAT1, SOCS3, SLC6A4, INHBA, CREBRF, MBL2, ID3, JUN, GPSM1, BIRC3, C1orf21, PDGFRA, HLA-DQB1, ASGR1, AKIP1, PRDM13, HOOK2, VAT1, CDC14B, PLG, RAB25, SPC25, SLC43A1, RHOU, SLC13A5, H2AC18, INPP1, GNPDA1, TTC21A, MAD2L1, TNFRSF9, BMF, HERPUD1, PLEKHG3, MXD1, IFIT1, HPR, CLK4, MEGF8, CYP1A1, PTPDC1, GLI1, SYBU, PRSS23, ARHGAP32, SNAPC1, AMBRA1, C1orf54, H4C6, GABARAPL1, PTGR1, DHX32, SKIL, DPYSL5, ALB, EFEMP1, TFPI, RPLP1, ID1, RASD1, PHGDH, NAT8, FILIP1L, FSTL3, FBXO4, MYOF, SKP2, HBP1, GBP2, SPON2, MTARC1, SI, PPP1R1A, NIBAN1, PIGZ, RNF19A, BAMBI, PROSER2, POU5F2, SEC31B, CHMP4C, HPS1, DKK1, FAM162B, SGMS1, MMP23B, ID4, MAGEA3, PTPRH, MGAT4B, ATF3, AHR, KLF6, TBC1D22B, TGFBI, RHOC, VSNL1, MYC, IFNA17, ITIH1, CXCL1, KLRC1, TSPYL6, MAFG, TAF1D, LTBP1, JUND, RND3, TCAF1, SCN1A, CLCN7, NPSA, FUT3, HMGN5, PROC, SIRT1, VPS18, BCAM, RAB11FIP1, GP1BB, GCNT3, SCLY, MAP1LC3B, PIM3, SESN2, HSD17B2, LMNA, KDM5B, IGFBP3, OSGIN1, ICAM1, NABP1, TNFAIP1, SMAD7, CRYBG2, CLGN, WDR7, TLE1, HCN2, PIF1, SERPINC1, SELENOM, ANTXR2, GPT2, BACH2, VIM, CASP4, ERRFI1, ATG14, UNC5B, CLTRN, NFIL3, PLCB3, KIF20A, C8A, FLNC, CABLES1, MITD1, TUBB1, DDC, TNFRSF12A, GPAM, TRIP6, RASSF9, SLC25A18, UHRF1, JUNB, IER3, ADH5, HSPBAP1, SH2B3, EPHX1, NUAK1, KLF9, CP, HEG1, TYMS, PTPRB, SLC26A11, FZD5, DDIT3, BHLHE41, CFH, NMI, DAPK3, LPA, KCNH8, CCNL1, NFE2L2, DIAPH2, MEX3C, CFHR3, ARVCF, PSAT1, SUCO, APOA4, UPP1, TBX2, AMIGO1, DTNBP1, SPX, CC2D1A, AGFG1, LMCD1, CPEB4, CRX, AJUBA, RAB32, CABP1, MMP19, AKR1C1, CRTC1, CAB39, LEAP2, PLIN2, TSLIG2, RBP1, RIPK2, TCEAL7, LAMB1, SWAP70, C1orf115, NFKBIA, HEXB, HABP4, SCRN1, ERP27, KLHL21, TEKT5, KLHL29, NEDD4L, ATP6V1C1, HAL, SCG5, CEBPG, SH3BGR, SCN9A, BMP2, VGF, HECA, ANKRD1, BCAR1, SLC26A7, RASSF1, FKBP10, SLC2A4RG, DOK5, PPARGC1A, PMAIP1, SRC, SVOPL, S100A8, TUBB3, GCM2, IGF2R, CRIP1, NKIRAS1, ZBTB20, CDKN1C, MAFF, IFRD1, ETS2, RRAGD, MYH13, RAB11FIP4, SULT1C2, ZNF711
